Paper: PMC11061109
Source: Rummagene, which extracts columns of genes from supplementary tables. Genes are given as human symbols even where the study used another organism, and not in the table's order.

Column: 41598_2024_Article_60318.nxml-Table_1-Gene
Genes (37): FAAP100, CENPX, RAD51, FANCM, PALB2, REV1, MAD2L2, BRCA1, EME1, ERCC1, FANCG, UBE2T, ATR, FANCA, FANCD2, WDR48, FAN1, BRIP1, MUS81, REV3L, BRCA2, FAAP20, FANCB, USP1, FAAP24, SLX4, UHRF2, RAD51C, RFWD3, FANCL, FANCE, FANCF, FANCI, UHRF1, ERCC4, XRCC2, FANCC

Column: 41598_2024_Article_60318.nxml-Table_1-Alias
Genes (15): RFWD3, BRCA2, ERCC4, RAD51, WDR48, MAD2L2, UBE2T, FANCG, UBP1, XRCC2, BRCA1, PALB2, SLX4, BRIP1, RAD51C

Column: 41598_2024_60318_MOESM1_ESM.xlsx-reference_dataset-Protein_name
Genes (23): REV3L, UHRF1, FANCD2, FANCI, FAAP20, FAAP24, MUS81, EME1, FANCE, REV1, FANCG, FANCA, RAD51, FANCL, FANCC, FANCB, FAN1, UHRF2, FANCF, FAAP100, ATR, ERCC4, FANCM

Column: 41598_2024_60318_MOESM1_ESM.xlsx-whole_transcriptomics-FA_homolog_name
Genes (25): UBE2T, CENPS, FAN1, UHRF1, FANCI, FANCE, WDR48, BRCA2, RAD51C, FANCA, RFWD3, BRIP1, REV3L, ATR, BRCA1, RAD51, ERCC1, FANCL, FANCD2, MUS81, MAD2L2, CENPX, UBP1, REV1, FANCM

Column: 41598_2024_60318_MOESM1_ESM.xlsx-stress_transcriptomics-FA_homolog_name
Genes (24): FAN1, FANCI, RAD51, FANCM, WDR48, BRIP1, CENPS, UHRF2, CENPX, FANCD2, XRCC2, EME1, BRCA2, RFWD3, BRCA1, MUS81, FANCA, UHRF1, MAD2L2, REV3L, FANCL, RAD51C, FANCE, UBE2T

Column: 41598_2024_60318_MOESM1_ESM.xlsx-neighborhood-Protein_name
Genes (25): EME1, FANCD2, BRCA2, RAD51C, FANCI, FANCA, ATR, CENPX, REV3L, ERCC1, RFWD3, ERCC4, FAN1, BRCA1, FANCE, MAD2L2, SLX4, RAD51, MUS81, BRIP1, FANCM, UBE2T, UBP1, FANCL, XRCC2
